Gene lists read by software from the paper's tables and supplementary files (Rummagene). Names were converted to human gene symbols, whatever the organism studied; row order is not kept.

Genes (16): COL4A4, ADCYAP1, TNFSF9, XCL1, TNFRSF13B, EFNA3, CDH1, PDGFB, COL16A1, PLXNB1, COL9A3, DPP4, CCL8, EFNA4, COL10A1, VEGFD
Column: 41419_2024_Article_6986.nxml-Table_3-Ligand_gene

Genes (12): SEMA4D, CCL11, PDGFRA, EPHA4, TNFRSF9, ACKR1, ADGRV1, PDGFRB, KDR, CD70, ADGRG5, DPP4
Column: 41419_2024_Article_6986.nxml-Table_3-Receptor_gene

Paper: PMC11387609
